Paper: PMC11011675
Source: Rummagene, which extracts columns of genes from supplementary tables. Genes are given as human symbols even where the study used another organism, and not in the table's order.

Column: ijms-25-03851.nxml-Table_2-Target
Genes (6): CD6, CLDN6, EGFR, ERBB2, FOXP3, JAK1
